Gene lists read by software from the paper's tables and supplementary files (Rummagene). Names were converted to human gene symbols, whatever the organism studied; row order is not kept.

Genes (1148): TMEM158 NRIP1 WDR45B ATP6AP2 CCDC174 KLHL21 OGFRL1 CCR7 GPX1 DOCK2 NFKB1 EIF5A FEM1B CXCL16 IRF2 RRAGC ZNF331 RGS10 AGO3 NFKBIE OSTF1 PTTG1 RGS1 DUSP1 DUSP5 CLIC1 TMSB4X NDUFB9 VASP CASP4 UGCG ARL5B VTI1B NRBF2 PRKAG2 NQO2 TNFAIP8 POLR2L FAM107B SLC43A3 SMAD2 LYSET RPS8 HNRNPD TLK2 YWHAG HSPA8 ACSL4 SMG1 SEC14L1 SRSF11 ARL6IP1 CXCL2 JOSD1 GPBP1 SERP1 LYZ COX5A SLC25A3 LPAR6 YY1 CSNK1D GMFG SNX18 RNASEK NDUFA2 TLNRD1 CD48 GNA13 CREBRF U2AF2 GNAI2 ROCK1 MCL1 EFHD2 PPTC7 PLEKHB2 ATP2A2 EP300 RNF11 TGFBI KMT2C DDAH2 REV3L CXCR4 RARA PSENEN CPVL ZNF385A SQSTM1 RBPJ EIF4G1 RSF1 SAP30BP PPT1 CDV3 ARFGAP3 TAGAP B3GNT5 SAT1 STX4 CCR1 UBN1 PLD3 COTL1 HES4 MAX CTBP2 XRN2 PGD IL6R LYST CORO1C PRCP HLA-E MGST1 SZRD1 FYB1 ENY2 ATF6 KPNB1 SNN SPAG9 G0S2 TNFRSF14 TFRC HNMT SMAD4 EHD4 C1QBP ATP13A3 PPP1R18 ALYREF PYCARD HNRNPL TAOK3 ATP5F1E COX6B1 PPIF DDX39A MSR1 PCGF5 NUP98 DNAJA2 CD109 ZFAND5 TPP1 IFNGR1 NCS1 HSP90AA1 APLP2 CHST7 WNK1 POLR2A LAP3 PDXDC1 SLC25A24 NSD3 ATP5F1B GADD45A PDK4 LITAF RPS16 OTUB1 SLK SET INSIG1 ADAM17 MAPK13 SRSF9 IL10RA RPS24 PURB RPL27A ACTR2 ARF3 NUMB MYO9B GPNMB ABCF1 PPP4R3A STAT5A FBXO11 ANPEP PLEKHM2 LAIR1 CAST CISD2 CXCL8 DDX21 WTAP CALHM6 MIS18BP1 NRBP1 TMOD3 TXNIP DYNC1H1 BCAP31 AHR CYBA RELB UBAP1 OTULIN SPI1 LARP1 PCBP1 UQCR11 ABL2 STX3 FUOM CHD1 RMND5A STMP1 LCP1 WHAMM SAMSN1 FGL2 NEMF PLEK SLC25A6 ASAH1 COX6A1 MKRN1 GFOD1 RBM25 ATP6V1E1 VAPA SNAPC1 PTBP3 WDFY1 SLTM BRD9 ARL8A ALOX5AP CCRL2 HLA-DQB1 FNIP2 NDUFB11 C1orf162 NPEPPS KANSL1 HYCC2 GRB2 PHF20L1 RPL37 RAP2B BAZ1A SERPINB1 CCL3L1 HGS RBM22 CLEC2B TRAF4 NTMT1 YTHDF2 NCOA3 TOM1 LAPTM5 PTPN2 ATG3 HSPD1 RIT1 PSME1 RUNX3 IER3 ANKLE2 BCAT1 TMEM170A FBXO7 IFI16 SERPINB9 FKBP1A RASSF3 C5AR1 RASGRP3 MARCKS BAX CDK6 YWHAB GNG2 FTL MXD1 PPP1R15A CCL3 WDR1 FCGR2A SPRED1 ATP1B3 TNIP1 OFD1 LTC4S BASP1 NPC1 STAG2 MFSD1 LGALS1 MANBA PTGER4 LUC7L COPE WBP11 PPP6R3 EIF4E FRMD4B MAPK6 CSTB SPHK1 ACSL1 HIF1A DRAM2 SDCBP ZCCHC10 RPL36 PKM ARL4C GM2A CMTM6 STK10 EVI2A MSN CHMP4B MTMR6 ITPRIP SETD2 CLIP1 HLA-DRA RBM33 SERBP1 SLC2A3 USP36 RASGEF1B ARRB2 ALAS1 MCRIP2 WDR43 NASP KBTBD8 RPS14 STX12 CAPZA1 BAZ2A CKS2 OGT CCND2 TSC22D2 DUSP4 CLK1 ACTN1 IQGAP1 ENO1 ELK3 PLEC FNDC3A GABARAP OGDH USF2 DNAJC8 S100A11 POLR1D DDT NUP153 HSPA4 IRF2BP2 ATP5F1C B3GNT2 SP3 XPO1 FERMT3 JARID2 SLC20A1 BRI3 FOXP1 OAZ1 GATAD2A NCOR2 WAS TRIM33 SARNP SIRPA TBK1 UQCR10 ST3GAL6 LSM7 TMEM259 PRPF38B PTPN1 DAZAP2 ICAM1 PIK3CB AGAP3 CS SLC16A10 SLC17A5 CACYBP CD83 SH3GLB1 SP100 PLTP SLC25A5 TET2 STX7 TNFRSF1B HEXIM1 CTSL DSE IDH1 DPYSL2 ATP5ME ZFYVE16 CDC37 RALA EIF6 GPR183 LAMP2 KPNA4 CSF1 BLVRB CD302 RPL38 VPS4B CHIC2 PSMA7 PPP2CA IMP3 TLN1 BNIP2 GPAT3 ATP6V1G1 SLC25A13 RPL29 CLTC ZNF703 SOAT1 POGZ RPL22L1 SDF2L1 BCL2 SINHCAF VAMP8 NDUFB1 SRGN ARPC5 ATP5MC3 RAB13 ATXN1 KLF6 EREG AP5Z1 ETV3 ASAP1 ATP2B1 HLA-DPB1 CYLD UBE2A RPL12 ANP32B HMOX1 PRPF40A RPL27 RPS28 S100A4 SLAMF7 PSAP PPFIA1 PHF20 KMT2E TIMM8B TIAM1 PFN1 NDUFA12 CKLF B4GALT5 SERPINB8 MAPK1 SGK1 CTSD MXD4 USP15 TRAPPC1 RPS15 HLA-DMA SLC11A2 MALT1 PTBP1 TDG EMP3 NABP1 ALCAM PER1 EDEM1 RGS2 S100A9 HBP1 UBB SUPT4H1 NOP58 RAC1 RPS10 EIF2S3 VMP1 NFE2L2 TMSB10 PA2G4 DBI NOTCH2 SLC6A6 WIPF1 GADD45GIP1 PLEKHA2 VOPP1 EIF4G2 HHEX MBP TP53BP2 ID2 ZC3H12A ATP6V1A SOD2 TIMM13 METTL9 TXNL4A RP2 GTF2F2 RHOG PARP14 GLA PPP3R1 NRAS ARPP19 HSPA5 RPS2 RAB9A GPX4 IQGAP2 MGAT1 RPAP3 APOE WASHC2C REL ATP6V1B2 ZNF267 ATP6V1C1 TMEM70 SMIM12 RIPK2 RB1 UCP2 ZSWIM6 IPO7 NR4A3 NBPF14 PSMC1 RNASET2 EMILIN2 FOXN3 NCOA7 TALDO1 CMC2 CTSK RPS17 HMGA1 ANKRD10 WDR26 C1orf56 TPM3 PSMD2 SOS2 HBB RPL39 MRPS15 EWSR1 CRIP1 AMPD3 UBE2J1 STX11 TCIRG1 HLA-DMB EIF2AK3 GPR84 KAT6A SYF2 PHLDA1 CD53 PHACTR1 NDUFS7 AP1S2 MSL2 VPS35 RPS12 LLPH NRIP3 YAF2 ATP6V0B PDE4A PTPRE PPP1R2 ZEB2 CAPG RPL35 THBD SNX9 PRNP KCNN4 NANS STK17B RHOA MTSS1 RSL1D1 TOR1AIP2 WDR33 PPP1CA MOB1A KDM5A SQOR HCST RPL36A CD300A MRPL54 KDM3B USP9X COXFA4L3 ACTB SRRM1 PIKFYVE TNFAIP2 ANKRD11 USP3 TYROBP NECTIN2 COX6C SAMD8 ELF1 MAP4K4 RAB11FIP1 CNOT1 ARL4A WAC IL18 ADAM9 HBA2 MAP1S AKAP13 FABP5 ITSN2 PAIP2 AP2S1 GNAQ DNAJB6 ARPC2 UQCRQ ABCG1 RAD23B CD68 PTRHD1 HYOU1 FLNA FCER1G RAP1B GNG5 G3BP1 ETS2 HIPK3 ERN1 NAA10 HIGD2A TPD52L2 SUB1 SCP2 CCND1 CSNK2B RPS11 MACF1 ATP2C1 C6orf62 HAVCR2 ARL8B CD164 MYL12A ACOT9 RREB1 UPP1 PLAUR TNF NRP2 MPDU1 RBM8A SMAP2 RCAN1 PABPC1 MAPRE1 RNF138 TOMM5 RABGGTB JMY PELI1 ATP5MF ATP6V1H SPCS3 ZNF655 BCL10 UBE2I PAFAH1B2 NAA38 PPIA TMEM50A MED13L COX17 TMEM256 BLOC1S1 CEP170 RPL22 CARD16 RAPGEF1 MYL6 B2M SLC38A2 MRPL52 SPPL3 TMEM160 RPS18 ATP6V1F IL1B CCT5 ZBTB10 NPC2 VEGFB RPL18A RNASEH2B AKIRIN2 PSMA4 ATP1B1 CAPZA2 NAMPT RPS29 RALY CMTM3 M6PR PPP4C IL1RN RPL17 ZNF281 GSTO1 B4GALT1 SWAP70 ZNF706 RAC2 PREX1 PDXK SEPHS2 LPXN CHSY1 POMP TGFB1 CHCHD1 STK4 LIPA GRINA PRRC2C NDUFA6 CCL20 ZCCHC2 ZMIZ1 ARHGAP18 RPL31 HMGN1 RNF149 RDX APEX1 LASP1 LGALS9 FAU ZFAND2A EVI2B NFKBID LHFPL2 YWHAZ NDUFB8 CCL4 SNX10 RPL28 GLRX RAP1A PEA15 MFSD2A TMEM167B CANX CTSC CPEB4 PSMD14 TRABD MECP2 RAB1A APOC1 UBE2B CORO1A HPCAL1 BTG1 GBP2 CCL4L2 TMEM123 RAD21 LAMTOR3 ADAM8 APBB1IP YPEL5 ELOF1 PIM3 ILF3 ARPC1B TAF1D CDYL DYRK1A STAB1 RPS15A EAF1 ARID1B HNRNPU ATP5MG LY96 PRDM1 CD36 HDIP1 TAPBP ME2 CNST ARHGEF2 ELOC BNIP3L CD44 HES1 TUBB CDC123 HIVEP2 MGLL RYBP HLA-DRB1 TAF11 IRS2 ABRACL GTPBP4 NDUFV2 AIF1 DCUN1D5 TPRA1 NT5C3A HLA-A TAB2 MAP3K8 SH3BP5 SNX2 PSMD7 KCTD12 FXYD5 GPATCH2L PMAIP1 STARD7 CXCL3 RAB5C NICOL1 BMP2K CLN8 UBTD2 RPS19 MAP3K2 UBE2L3 ZC3HAV1 BTBD7 RPS21 PPP2R5C SATB1 SMNDC1 ACAA1 C9orf72 ERBIN NDUFA1 PRKACB DENND5A GNS CAPZB TPST2 CSGALNACT2 RAB5A SPEN RPL37A ATF7IP OSBPL8 RPS27 GNAI3 COX7C LIMS1 CREG1 CDC42EP3 ARHGDIA TNFAIP3 KCTD20 DCTN4 HLA-B NFKBIB SMCHD1 TPM4 SCNM1 DNTTIP2 COX7A2 ANKRD28 CXCL1 FCHO2 PABPC4 RBM47 PTPRC STT3B ANXA11 TYMP KYNU MKNK2 CTSB NRP1 FRG1 NFKBIA TXNRD1 UBAC1 SLC38A6 NAA50 HLA-DPA1 MIDN PLIN2 GLRX5 GRN ITGA5 DUSP10 CFD SH3BGRL3 ATP5MC2 NR4A2 SETD5 ARPC3 MAFB ARID1A ABHD17A ATP6V0D1 NECAP2 MAP2K3 DBF4 LCOR DAB2 RPL26 BID NOAZFP ATP6V0E1 NOP10 PTPN6 ADGRE5 TBCA ATG12 CD84 PSMD12 PPP1R15B EIF3A CCT2 EIF4EBP1 SNRPD1 SULF2 UBALD2 GLIPR1 RNF10 SUPT5H MGST2 BACH1 RNF13 NINJ1 ZFP36L2 ABCA1 PNPLA8 DUSP2 VPS29 DR1 PTGS2 LGMN IFNGR2 S100A8 THBS1 ITGB2 CTDNEP1 MYH9 IGSF6 LRRC40 LYN PFDN2 CELF2 RBM5 DUSP6 ABI1 ACTR3 IL3RA CARD19 CELF1 ACP5 PCBD1 TRMT1 UBE2D3 GPCPD1 PGK1 CCL2 LACTB CAP1 PABPN1 TFDP1 NDUFS8 PTPN12 RBM17 CD52 PDE4B PLEKHO1 MDM2 FOSL2 ARHGAP4 RAB5IF COX4I1 SGTB RPLP1 SELENOP ZBTB43 IRF8 RPLP2 RACK1 ARHGDIB CTSS CHCHD10 NDUFA3 RILPL2 RPL10 EIF4A1 ALKBH7 TNFRSF1A CTSZ CD58 ARF6 RNF114 CFL1 THOC2 RNH1 UBA52 PHACTR4 PIAS1 BCL2A1 HLA-F PAFAH1B1 DHX29 CTTNBP2NL IRAK3 SIRT1 COX7B NXF1 UBE2R2 AVPI1 METRNL CREM RAB10 KDM6B ZBTB7A SMS LAMTOR2 BIRC3 CEBPB STK40 TAGLN2 CYBB OTUD1 NBPF19 FNBP1 AREG PRELID3B ATOX1 PSMB3 HDAC2 GPSM3 TXN GYPC RAB8B EIF3F PDS5A TNFSF14 DAPK1 TMEM33 ZFP91 FTH1 TES MID1IP1 GLIPR2 NCOA4 GNB2 MPP1 PLAC8 FCGRT ZFP36L1 ZNF800 ZYX CD37 BLVRA ATP8B4 RB1CC1 CD74 MDFIC TKT RPL32 MAN1A1 CTNNBL1 KPNA2 MED13 GLUL TLE3 SLC40A1 CTSH MRPS5 EZR FILIP1L DRAM1 YTHDF3 PPP1R14B RNF181 VPS37B USP12 HCLS1 SH3BGRL TMBIM6 RNF145 GAPDH TANK ZNF622 CPEB2 ANXA1 CD14 LCP2 CDC42 HECA ZFP36 SH3KBP1 CFLAR CITED2 YBX1 SIK3 PLAU CHMP1B RAB32 GLUD1 PET100 EZH2 TPT1 LST1
Column: Table_2.xlsx-Blood_cell-p_val; Table_2.xlsx-Blood_cell-entrezID
Caption: tissue, ‘FindMarkers’ function was performed to obtain DEGs among different cell types (see in **Supplementary Table 2**)  DEGs among different cell types by scRNA-seq analysis  Click here for additional data file

Genes (366): RPL28 ARL2 YWHAQ FNDC4 CHCHD7 ERG28 GAS6 CDV3 HMGN2 RPS14 TRMT112 CDKN2D HNRNPA1 MAP1LC3B MLF1 LAMTOR1 ATF3 RPL3 RPL24 CUTA IER5 SNRPN CDKN1A PEBP1 CACYBP RPS19 RPS18 SLC3A2 DNAJB1 RHOC AHSA1 REX1BD CLIC1 PNRC1 STMN1 RPL27A NPY ANG CYSTM1 SPTAN1 RPL15 HSPA8 CST3 RPS4Y1 BEX5 RPS25 SMDT1 MZT2B RPL13A CNBP ARG2 EDF1 TCEAL7 RPL37 CCNB1IP1 FUNDC2 RPL32 SBDS DYNLT1 SAA1 RPS16 RPS13 TUBB4B ODC1 S100B RPS9 NFKBIA EIF4A3 SLC25A4 TPI1 PDPN EEF1A1 RPS5 RPS2 BTG3 RBM7 SERPINA1 RPLP2 SELENOK TOMM7 GTF2B MMADHC EIF3I FBXO2 SERTAD1 RPS8 RHOQ CFL1 RPL8 PRDX5 NUPR2 RPL5 UBE2S RPL30 BUD31 TCEAL9 RPSA TOMM20 NENF SRSF7 SFN SELENOM CRYAB SIVA1 HSPD1 EIF3E IFT57 IGBP1 FTH1 CFAP90 RARRES2 RPS3 COL9A3 RGS3 WBP2 LDHB HSPA6 FABP5 RPL21 RPL18A SNU13 DCLK1 PFDN5 NDRG2 CDK2AP2 ATP5PO TSPYL1 FNIP1 SLC25A33 KRT18 GPX1 TP53RK PLIN5 RPL31 OTOS RPL38 CAPS PTGES3 RPL29 RPL35A BCAS2 MNS1 TUBA1B KLF2 DYNLL2 TUBB2A TPT1 SERPINB1 DCXR BARX1 RPL19 CHRDL2 EIF1 RPL26 TUBA1A PIM3 MRFAP1 FTL RPL22L1 RPS23 EEF1B2 RPL18 ADIRF DNAJA1 AKNAD1 KIF9 RPLP1 EEF1D RPL7A CEBPG SOCS1 CCT4 GSTP1 RPS20 B2M SRSF5 HLA-B SAT2 KRT8 BLVRB SF3B5 AZGP1 TAGLN2 DNALI1 CP PDCD6 VDAC2 RPS4X EIF4B LCN2 MRPL18 UBB LRRC23 RPLP0 RHOBTB3 RPS7 RPS15 HSPB1 DGUOK RPL36AL RPS6 EIF1B SPOCK3 HSPA1A ATP5MC2 UFC1 EIF3K EIF3H APOD RAN C12orf57 DTNA MYADM YPEL5 CDKN1C DDIT4L RPL13 RRAS CNBD2 CHPT1 DMKN HMGB2 OSER1 EPC1 RPS3A RPL7 GPX4 RPL14 MBIP RPL10A FHL1 PRDX6 SAP18 POLR2A SELENOW CPVL MARCKSL1 SERPINA11 CFAP68 RSL24D1 HLA-C G0S2 ZNF487 TPD52L1 MORN2 CLDND2 LMNA LSM2 FRZB CALM1 JUND HSPE1 HSP90AB1 RTRAF DEDD2 NOP53 DBI RSRP1 DDT RHOB MAP1LC3A HAX1 MPC2 UQCRH RPL10 BEX4 PITHD1 RPL4 CCDC59 NAF1 COX4I1 DYNLL1 CYCS FAU HLA-A RPL6 CKS2 RPL37A CIRBP TAF9 CIDEA ELF3 GADD45B NEU1 RPS27A CFAP20 KHDRBS3 EIF5 ANKRD37 YWHAH ERP29 BEX2 OAZ1 RACK1 ATP6V0E1 EIF4A2 HSPA1B ITM2C TSC22D1 RPS12 TACC3 AKIRIN1 ELOC ACTG1 TIFA CNMD UBC RPL12 RPL9 HSP90AA1 C11orf71 RPL23A DUSP14 SLPI NACA RPS11 FAM174A HSPH1 DDIT3 MATN3 WFDC2 ISG20 RPL34 SERPINI1 BTF3 SPINT2 JUN TRIR RHEB NLRP1 CCDC85B RPL36 KCNMA1 NUDC RPS10 TAF7 UBA52 INO80C TNFRSF12A BOD1 MED19 TUBB2B HNRNPH2 PPP1R15A WEE1 CALM3 NPM1 TGFBR3L HSPA2 COX7A2L EFNA1 CTH RPL11 DPH3 GNAS RPL35 S100A10 EIF1AY CITED4 CNN3 ILF2 EZR CSRP2 N4BP2L1 RPL23 NUPR1
Column: Table_2.xlsx-Effector_chondrocytes-p_val; Table_2.xlsx-Effector_chondrocytes-entrezID

Genes (301): A2M TMCO1 GOLGA2 UGP2 UQCR11 ZIC1 COL27A1 SON CDC42SE1 ABI3BP COL11A2 SREK1 NMT1 SLC39A14 COL11A1 ZNF385D NUCKS1 NUCB2 FAM43A PABPC4 SLC38A2 GPX3 CHI3L2 RPS21 ELL2 SSR1 TGFBR3 COL2A1 GOLIM4 CDK13 SF1 CAPN7 LRRC75A SFT2D2 CCDC88A TTC3 HES1 PIK3R1 UQCR10 GOLGA4 RPL36A TBL1XR1 MELTF CYBRD1 TRPS1 PPIP5K2 AHI1 PPP1R10 DSTN PJA2 ABI2 PRKCA PET100 SOX5 WSB1 UGGT2 ISLR UPF2 COX16 NDUFA3 KLF9 HBA2 LPP PAM C1orf56 FGFRL1 ACAN ID2 CEP126 MDM4 STT3A CCNL1 DDX18 SELENOS ADPRHL1 RPS29 MIA OMD CHRDL2 C1R MON2 SLC26A2 P4HA1 ADM SLC5A3 SLC20A1 SKIL RASD1 AFF4 HMGCS1 ZRANB2 C1orf21 CILP WWP2 TCF4 PDGFC FNDC3B GLG1 MEF2A SEC62 MT2A AEBP1 SIPA1L1 CRTAP LRP1 SERPINA5 CD47 RFC1 EDIL3 NFIA ZBTB20 GPC6 HNRNPU TIPARP DDX17 PRP4K ZNF207 CHST3 ANKRD28 SUMF2 PLXDC2 CFH TRA2A BCL6 KTN1 MBNL2 PRELP TNRC6B TUT4 PDIA4 IER2 RPS27 TENT5A CDO1 UFL1 SLC39A6 GABARAP HOXC10 MT1H JUNB SGK1 HP1BP3 PPP3CA TLE4 MRPL33 CDK2AP1 PTGS2 PPP1CB ERLEC1 PSAP C6orf62 FMOD MAML2 SLPI SERPING1 TGOLN2 ID1 CCPG1 C1S ATRX CTNNB1 SIL1 INTU CNOT1 NUFIP2 THBS1 HIF1A FOSB NNMT AKAP9 FOS ITGA10 TRA2B FRMD4B GOLGB1 HSP90B1 UACA LAMB2 PLAC9 TMEM258 SEC31A BGN MGP NDUFC1 SEC22B EGR1 CILP2 FUS ST13 KIF22 NFKBIZ AP2B1 TCF25 MT1E HNRNPH1 STK26 TGFBR2 GLS ADAMTS6 FN1 COL9A3 SRRM1 CP MBNL1 IVNS1ABP PCOLCE2 SULF1 STMP1 NDUFAF2 INTS6 KRTCAP2 MT1X SERPINE2 BHLHE40 MRC2 ARGLU1 TMEM167A PLA2G2A RPS28 ZNF503 NFIC RPL39 ANGPTL5 BHLHE41 CD109 RPL17 TIMP2 TMEM106B CFDP1 BCAT1 PLOD2 RRBP1 TM9SF3 NR4A2 MATN4 LUM PAPSS2 CHD9 PDS5B RDX CWF19L2 MMP3 CLU GFPT1 DDR2 CD302 MT1F ENPP1 PEG3 RNMT HBB NOVA1 TNRC6A NKTR PPT1 DKK1 MSI2 BCLAF1 SLC14A1 COMP TCEAL8 MPHOSPH8 SRSF6 SNAI2 KLF4 CKAP4 SCIN SNORC OGN ACOT13 SERPINE1 WEE1 MT1M ATP5ME SCRG1 INSR NSA2 CPQ RBBP4 VCAN ZMYM2 BOC SLC25A37 PTPRA COLGALT2 COL5A2 CRIM1 DCN XYLT1 ATM DST HAPLN1 CCDC80 TIMP4 NDUFB1 CHI3L1 NEBL PDXDC1 KLF10 TOB1 PID1
Column: Table_2.xlsx-Homeostatic_chondrocytes-p_val; Table_2.xlsx-Homeostatic_chondrocytes-entrezID

Genes (488): YPEL5 BIRC3 DDIT4 UBE2N LDHA FGF2 BAG1 LAMTOR5 TMEM243 RAB21 KDELR1 EEF1D TCEAL6 UBE2D3 LPIN2 RPL15 RPS18 UBE2S PEA15 IP6K2 CCDC85B TUBA1C MORF4L2 ACAA2 ANKRD37 CD9 NDUFA6 KIAA0040 DESI2 TPBG EIF1 EIF5 MANF ATG101 HNRNPF GNPDA1 HSPA5 HNRNPAB SNRPN ITM2C MARCKSL1 EMP3 HMGN2 PNRC2 PTTG1 CD81 CYCS UBE2D2 RPLP0 SUB1 NRBF2 MRPL50 MYL6 CHIC2 LTAP1 FTL PDPN PPP2CA EFNA1 SLC30A1 MYDGF NKX3-1 UGDH ANXA5 PNRC1 SF3B5 ZFAND6 PCOLCE2 GPX1 ERN1 ATP6V0B DDIT4L IL17B S100A16 MAFF RPS6 BNIP3 SIVA1 UQCRFS1 POLR1D GCLM SCAND1 CCT3 RPL19 SOD1 BSG MEPE PRDX6 RPSA LY6E RPS20 OSER1 PIM3 SERPINI1 PSMB6 SARAF RPL36AL PRDX2 HIGD1A CHCHD2 SMDT1 GTF2B ACTG1 TCEAL2 COX5A UBB NACA TUBA1B PERP NANS DNAJA2 G0S2 YWHAH BTG1 TMED5 HINT1 CDC37L1 DMKN UBE2B SNRPB CLCF1 RAB7A ILF2 RHOQ DPH3 UAP1 RELT SKP1 RPL8 BEX5 ETS2 ISCA1 ELF3 SELENOK GSTO1 ATP6V1F CLTB SBDS GABARAPL1 RACK1 MRPS6 S100A10 RPS14 UBE2A RRAD LGALS3 DDIT3 N4BP2L1 TMEM106C RPS4Y1 CKS2 LMNA HBP1 RPS2 ENHO RPS3A MT1G ATP6V0E1 STIP1 COPRS CHAD ARL8B BUD31 UBE2H FGFBP2 NSMCE3 EMC6 GOLT1B STMN1 HERPUD1 LITAF FBXO2 CD55 ZNF385A LGALSL WFDC2 BTF3 OAZ1 RBP4 HSPA1A PDLIM4 SNRPF GAPDH SF3B6 CAMTA1 GLRX2 BATF3 RPL29 CD63 ATP1B3 BZW2 RPL10 MAFG DYNLL1 CYSTM1 PSMA5 EIF1B IFT20 DEGS1 HMGA1 PMP22 S100A11 CALM2 NEU1 SAP18 IER5 MLF1 TMED9 CNMD PRDX1 AKIRIN2 EIF3H ERP29 NPC2 MED21 PSMB5 EIF5A SELENOW CITED4 RPL27A PHLDA2 FOXA3 ARF4 CYTL1 SLC25A33 ANXA2 CMC2 RPL10A PSMB7 CNBP PRDX4 C11orf96 TUBB4B ODC1 TAGLN2 CDKN2D CDKN1A MAP1LC3A ELF1 SERTAD2 SPHK1 RHOD CAV1 BEX4 SAT1 TACSTD2 EDF1 SPINT2 TXN PSMD8 CRYAB GPX4 SDC4 PLIN2 MRPL18 LRRFIP1 SDCBP REEP5 CLIC1 SLC25A5 ANXA1 BRI3 CCT4 S100A6 BCAS2 LCN2 BLOC1S2 TCP1 MTHFD2 ZNF487 RPL22L1 TAF9 SRSF7 RPL3 SERP1 GADD45B ATP5PO TNFRSF12A IGFBP6 CAMK2N1 RPS4X PSMB1 RPL13A CFL1 HSPH1 DNAJB1 TM4SF1 ATXN10 CCT2 XBP1 HSPD1 TUBB2A BAZ1A HSP90AA1 SPTSSA CLEC3A PPA1 MPC2 BTG3 RHEB CIRBP TAF7 BEX2 KRAS IRF1 RNF7 NUDC EIF3I RYBP DYNLT1 UBE2R2 CCT6A CCNI TERF2IP PPP2R2A MMADHC NTAN1 CKB CYB5R3 HMGB3 HSPA1B TXNL1 RAN C1QTNF4 PITHD1 EIF3K ENO1 TSPAN13 ATP6V1G1 BUD23 NPM1 RPS11 SQSTM1 RGS10 RPS9 SRSF5 RHOA HMOX1 RABAC1 CD83 ARG2 SESN2 RBM3 SRSF3 RGCC RAMP1 APOD COX4I1 HSPB1 CCT5 GSTP1 TPI1 MAP1LC3B SLC3A2 SELENOM MPLKIP CD59 NUPR1 ARL6IP1 GNAS RPL5 ARLN PTRH2 TSPO PXDC1 POLR2K HSPE1 RHOC RPS3 TIFA RPS7 ZNF267 PLAUR AHSA1 KRT18 ISG20 RBM8A SH3BGRL3 RPL18 TXNRD1 TSC22D1 PLP2 DNAJB9 CNN3 AK6 HNRNPC HMGB2 NMB CHAC1 SERPINA1 HSPA9 NENF RPL7A FOSL1 KCNMA1 COX7A2L HNRNPA1 UPP1 FNDC4 IFT57 RSRC2 UFC1 JTB GUK1 NLRP1 CUTA BRK1 COXFA4L2 FABP5 UBL3 VDAC2 EZR DNAJA1 CLTA CBR3 PPP1R15A TUBB2B FXYD6 SLU7 SRSF9 SMOX HSPA8 HSPA6 CALM1 SFN UBXN1 METRNL PEBP1 PSMD7 PGAM1 ELOC SNU13 PTGES3 CHMP4B PTS IDI1 HSP90AB1 MRFAP1 BOD1 DCXR SOD3 SLC25A6 PCSK1N RIOK3 LRIF1 S100A3 RPL13 DNAJB6 UBC MT1A SOX9 PNP EEF1B2 TOP1 ATF4 YBX1 CEBPG PPIB ARPC5L GEM TGIF1 CDK2AP2 S100A2 ZFAND2A BZW1 PRRX2 GTF2A2 SEC61B RPL7 BAG3 EIF6 FTH1 MORN2 SEC11A GNG5 CFAP90 TMBIM6 RAP1B LRRC59 CDV3 BMP2 TAX1BP1 UBALD2 S100A13 ETNK1 LARP6 UBE2D1 ARF1
Column: Table_2.xlsx-Regulatory_chondrocytes-p_val; Table_2.xlsx-Regulatory_chondrocytes-entrezID

Genes (1229): MSN PHACTR2 SNTB2 IGFBP3 ING2 YWHAQ GPX1 PLAT VOPP1 CLIC3 RTF1 SOCS2 GNAS UACA HDGFL3 MRPL42 HNRNPUL1 GCC2 RAB11A RBP7 PLEKHG1 RNF168 CYTH1 PSMA4 JUNB DLC1 SNRPD3 STAU1 LSM7 DYNC1I2 PHLDA1 MBD2 SOCS3 TPM3 CD34 MRPS31 SON ZMYM2 KLF10 CAVIN1 SNX6 RDX TNRC6B NFKBIA FOS ECSCR BCAP31 ZFAND6 CASKIN2 MYL12A NDUFAF3 HES4 NOTCH4 LUC7L2 COL15A1 HACD3 UBL5 TMBIM6 ELK3 SLC75A1 IFI27 VAMP5 ARHGDIA CANX KIAA1191 TWF1 CTSB PLCB1 SCOC MGST3 ESD GTF3C6 MRPL52 DDAH2 KPNA3 SLC2A3 VCL MAP3K13 MTUS1 NOP10 TIMP3 ATP13A3 SELE JUP RPL36 PTPN12 ARL4A RASGRP3 ZNF451 NDRG1 TUT4 IRF2BPL SLC12A2 SETX PPP1R2 APPL1 SNW1 ANKRD28 GSTK1 ATXN1 CD59 ANKRD11 CORO1C KLF6 SLU7 CD99 CALCRL UFL1 ASAP2 PHF20 ADRM1 SUMO1 FKBP3 CAP1 KLF2 NFE2L2 PLPP3 BDH2 EIF5B FSTL1 KMT2C RPF2 PFDN1 AAMDC BMPR2 C8orf33 CD74 SMIM15 ECE1 RCAN1 PNP ACTR3 UHRF2 PFN1 SCP2 RANBP1 ZNF638 ALG13 YWHAH CYBA CSNK1A1 ZFP36 PTPRA WLS NT5E SMIM19 APH1A CAV1 AHR IK PRRC2C KNOP1 RACK1 POLE3 ATP1A1 DDX46 LMAN1 RBMS1 TRIR BRD7 UQCC2 SMG1 RTN4 TRIP12 VASP CXCL12 NPTN HLA-E FDPS RPL39 CTCF CSRNP1 EIF5A GDI2 OSBPL8 ZBTB43 ARHGDIB WASL ACADVL STAG2 ILF3 CAND1 ENG NDUFAF2 ID1 EIF4B TPM4 AP2A2 CHMP2A MED13L LRRC8C CREM USP8 TMEM50A TMOD3 CLDND1 SLCO3A1 NPDC1 RILPL2 SOS1 ZBTB10 GSK3B RPS28 PDAP1 TM9SF3 CTNND1 NFIB IFNGR2 MEF2C TCEAL8 ETS2 IFITM3 THSD7A HECW2 SH3GLB1 VPS13C ZFYVE21 COL4A2 DUSP1 PALMD RNF145 HNRNPL SUN1 MRPL32 HNRNPK MYH9 POLR2L COX7B ARL15 ROMO1 TAF12 SMIM7 CDC50A MIMS2 AIMP1 CRYBG3 ITM2B S100A16 TMEM106B YPEL3 APOLD1 PUF60 CAST LARP4 PCSK5 C1QBP ZFYVE16 ADGRF5 BANF1 ARPC1B STOML2 PTBP2 ETS1 CAPZA2 UBE2K THBD EMCN DEK ITGB1BP1 WNK1 SEC14L1 SH3BP5 PTMA GOLGA7 ESF1 GLUD1 ST13 ASAP1 ADAMTS9 TNFSF10 CLIP1 PPA1 CDC27 ZC3H15 COL18A1 BRD4 ARF1 HMGN1 TAOK1 MIDN KMT2A PPHLN1 BOLA3 MEA1 RPL35 MYCBP2 AKT3 A2M MOSMO KIF5B CHSY1 KLHL24 SERPINB6 MIEN1 SCAF11 RPS6KA3 SGK1 RIN2 TRA2B SEMA3G MIF PPP1R18 LPCAT2 SUMO3 WBP4 APRT PURB ELF1 CXCL2 FOSL2 NUDT21 NR2F2 DDX21 RAP1A RBMS3 PSMD13 TRIP6 DUSP6 ARPC5L AP2B1 TIE1 TRAM1 CHMP3 IFITM2 RAB8B GAPDH CAVIN2 ATP2B4 PTP4A2 HLA-A HNRNPDL VWA1 TMEM230 LUZP1 DYNLRB1 MPG ACTN4 SERPINE1 CCL2 SEC62 ELOVL5 RPS24 RAD23B ATF3 STX7 CNOT4 HMGN3 SH3BGRL3 LAMA4 TDG POLR2J CTTNBP2NL PSME1 CRIP2 PLK2 JOSD1 RAB3GAP1 BRI3 TM9SF2 KLF4 CETN3 TSN ERAP2 FXYD5 NOTCH1 NDUFS7 KIF2A MCAM HES1 ATP5ME LGALS1 ROCK1 CAV2 NASP MIER1 HAPSTR1 TMED7 FNBP1L CAMSAP2 APBB2 HBEGF PFDN4 ATOX1 MYL12B PRDX3 TFF3 ITGB1 RAPGEF5 UBE2E1 MSL3 ARGLU1 PNO1 GNAI3 FYTTD1 WWTR1 ZYX ATP6AP2 MYO10 ROBO4 PCMTD1 COX5A TIMM13 ARHGEF3 HNRNPA3 GTF2A2 CCND1 TMEM47 OGA PLPP1 CD151 TMCO1 FAM50A HYAL2 AHNAK CD9 NEK7 SPARCL1 OSTM1 CHRAC1 TGOLN2 TMEM87A YES1 VEZF1 MTIF3 CAMK2D AKAP13 GJA1 TMEM88 ADAM15 TMEM123 VMA21 ZNF580 LAP3 SUPT16H ANXA7 AZIN1 FOXO1 MAPK3 SPAG7 ATP2B1 COX6A1 UPF3A CDKN2AIP MAST4 DNAJC8 TPM1 VCP NICOL1 RBBP4 SKIL SERF2 ZDHHC20 IGFBP4 B4GALT1 PAIP2 PARK7 XIAP CDV3 UBE2L3 B2M PSMC1 THY1 CFDP1 HCFC1R1 EIF2S2 CDH5 MED4 LMO2 MARCKS CDC37 RSF1 ANO6 PCBP2 UBE2I COMT CCT8 TSPAN7 TRIB1 CYYR1 TXNL1 SHOC2 GGNBP2 TXNDC17 PSMD7 MOCS2 BCAM POP5 RAB2A MEAF6 TCF4 CFL2 ZFP36L2 NRP2 RSBN1L CAPRIN1 RHOC HNRNPM RHOB RNF213 SH3BGRL SWAP70 DHX15 PPP1CC DEPP1 RPL28 ZNF267 RIPOR1 RAD21 ADAMTS6 NSRP1 CDH13 XAF1 PDGFD KBTBD2 G3BP2 TLK1 MYO6 EPAS1 TPP1 IFITM1 ARLN RHOA SNAP23 RCAN2 COMMD2 POLE4 NDUFB10 NFYB NAA10 RPL36A SLK NFKBIZ RAB6A NUAK1 LTC4S LDB2 PTMS ZEB1 ATP6V1E1 GNAI2 MYL6 NRP1 GNG5 BLOC1S1 EIF4G2 S100A11 TES RBM25 PREX1 EHBP1L1 CAPZA1 IFNGR1 SF3B1 RAB5IF DYNC1LI2 PCMTD2 BCLAF1 NIFK ISCU ABCF1 PCNP CCDC12 EIF2S3 MAP1B CFAP97 UQCR11 MYO1D IFI16 CALD1 EIF3J GSN PPP6C MRPL17 ZNHIT1 ARPC2 OXR1 MSL1 ATP5PB C6orf62 SPEN ANP32E COPS9 MTPN IQGAP1 NSUN6 LAMB1 NUMB CARD19 FLNA PRSS23 SMIM10L1 RPS29 FBXL3 S1PR1 FAM167B PDCD10 EIF6 METTL26 DNMT1 PTTG1IP MMP24OS DYNC1H1 COX17 TRIM8 IL6ST SMARCA5 NFE2L1 HP1BP3 TIMM8B CCDC25 FILIP1L CRIM1 SRRM2 TNFAIP3 TMEM160 BMI1 UBXN4 CHMP1B SRRM1 SUPT5H GYPC ITSN2 COX8A F2R NDUFB3 CEP290 PSMA3 BPTF RSU1 NDUFB2 GLTP CCDC50 VBP1 IRF2 TUG1 CAPZB PODXL AKAP9 BTG2 SULF2 ITGAV NEDD8 ACTN1 SNRK IER3 CLSTN1 ATRX HLA-C CBX1 IER2 CRK SLC39A10 AAK1 ICAM1 ID3 TCF7L2 VAMP3 HEY1 SOX7 CDC42 ARPC3 OAZ2 ROCK2 PPP2CB EGFL7 RAP1B PIK3C2A SET MOB1A CDC26 NEDD9 VIM PER1 OTUD1 USP12 TOPORS SMARCA2 CCT2 IL32 SLC20A1 ZNF428 WDR45B CD81 CARHSP1 GADD45G IGFBP7 HNRNPR TM4SF18 CSNK1D SRGN PPP1R15B METAP2 AQP1 NFIA NR4A1 RABGAP1 SRI SETD2 GUK1 SOX17 RAMP2 CALU SP100 PBX2 BROX ERO1A EFNB2 NCOA7 ZMYND11 KTN1 NTAN1 MMRN2 BAZ1B RPS15A MECOM TMEM165 SLC25A5 HAT1 GTF3A LIMCH1 MAN1A2 RAB14 SZRD1 PHACTR4 ITGA6 EXOSC6 FOXP1 ZNF22 CDC73 SELENOP BCAP29 FABP4 MBNL2 PHIP ICAM2 CLIC4 PPFIBP1 PLS3 GNB1 SERINC3 ADCY4 DLL4 ZFP36L1 SMIM30 PDCD6IP LARP7 NUCKS1 RAB5C PSMG2 TGFB1 TCF12 TCEAL4 AP2S1 CITED2 NBDY CTSZ MRPL54 WDR1 CMTM6 ATP5F1C ARHGEF12 SRP14 COX7A1 BACC1 RTN3 YWHAE SLAIN2 IRF2BP2 TFPI PPIA COX7C CNN3 CFLAR JAK1 CCSER2 TGM2 SVIP ZCCHC17 DDX17 FRMD4B HNRNPU ASH1L OTULIN PRMT2 C1orf115 COTL1 FKBP9 HMGB1 RALBP1 SPRY1 COX6C DNTTIP2 PPP1R14B EIF3G MAP4 ALG5 SKI SELENOF BAX APLP2 SYPL1 FNDC3A CLEC3B ZC3H13 PHF20L1 GLUL PTBP3 MGMT LIMS1 FILIP1 CNOT2 PCM1 PNPLA8 CTTN UTRN UQCRQ SMAD2 MAML2 FBXW11 YWHAB ATG3 SYF2 PHF14 FCF1 SLTM LSM10 ATP5F1B PLIN2 PECAM1 ANAPC11 SNX3 LAPTM5 PPP2R2A SURF6 MDFIC CRHBP ARID5B NAA38 RBM17 HHEX PIN4 ARHGAP29 PELO FAM204A PKIG FRYL SMC3 DMAC1 LEPROTL1 EIF4G3 MGST2 SPARC TXNIP IPO7 JKAMP COX14 NDUFB4 FLT1 TBC1D15 DYNC1LI1 LMCD1 KCTD12 TJP1 ADGRL2 EIF4E EFNA1 ACTR2 TANK SRP9 APEX1 DDIT4 RCN1 ACAP2 PDLIM1 PRCP JAM2 YWHAG YAF2 NOL7 PTBP1 MESD TMEM107 HSBP1 CTNNB1 XRN2 NRBP1 BBIP1 CDC42EP5 SRP72 RAB10 RNF144B RNASEH2C SELENOW ARF6 GNB2 ARPC4 PET100 PTPRB EGR1 LZIC TMEM255B ARL5B RECQL PRDM1 CLIC1 CDC42EP3 TINAGL1 ADAM10 RB1 BAZ2B DYRK1A RBM39 ZFR CFAP36 NDUFB1 TM4SF1 YWHAZ DAAM1 JUN NAMPT RALY TAF15 ATP5PD NCK1 BHLHE40 PTPRG LSM1 CLDN5 NUDT4 PTEN FAM241A PPP1R12A DDX3X POMP ELAVL1 ZBTB38 RPL27 STMP1 PHB2 CLEC2B SKAP2 MCTP1 C1orf54 GLRX3 STOM TAF10 UGCG PSIP1 KLF3 RNF7 PROCR PDLIM5 PEA15 SERBP1 CD109 RBPJ TSHZ2 SYNE1 CHP1 TCEA1 TPRKB CYP1B1 SF3B2 MSX1 RPL22 ADD1 COX5B PICALM GNG11 STC1 ATP1B3 LIMA1 TIMMDC1 CSNK2B EMP1 APP NUTF2 MALL VAPA CDK17 TNFRSF10D TAGLN2 CSRP1 KLF7 INSR CSKMT QKI OCIAD1 PCBP1 PSMA7 PAK2 MYCT1 SDCBP CAVIN3 ZCCHC10 R3HDM2 ATP5PF DNASE1L3 MAP4K4 TAPBP MEF2A RALA MRPL19 FKBP1A ATP5F1E FOSB CSNK1G3 CBX3 CCNL1 VCAM1 COX4I1 OCIAD2 LIMS2 EIF3A TMA7 MRPL33 ZFAND5 KDR ITGA5 NDUFAF4 ARPP19 TUBB RASSF3 UBE2J1 CLTC ENSA LMNA CARD8 FLOT1 PKN2 LPAR6 KLF11 STARD7 CCDC124 AFDN ARID4B TLN1 COL4A1 ENAH RPS17 ADAMTS1 PCDH17 ARL2 CEP350 SPATS2L TAX1BP3 ESAM PON2 COL21A1 UBR5 DUSP5 NDUFS8 SREK1IP1 ATG12 LAMTOR4 SLC44A2 C5orf24 TGFBR2 RAB5A TPR RHOU FLNB PLEKHA1 CALCOCO2 ARPC5 MMP2 IGFBP5 IFI44L BACH1 SSBP4 MYO1C EFCAB14 DPYSL2 PDGFB LY96 OPTN ERP44 C2CD4B SLCO2A1 REST CCDC85B TMX1 CD46 MACF1 ELK4 SELENON RPL7L1 NIN JAG1 HLA-B ATP5MG WASF2 PTPRE RNF11 CNOT6L GNG12 GJA4 CAPNS1 PRMT1 ADAM17 TEK PTPRM CSNK1E DHRS7 PDCD5 LRRFIP1 SERPINH1 PELI1 NDUFS6 TARDBP C9orf78 SOX18 UBQLN1 FRMD8 SNRPD2 PIK3CA VMP1 RAB13 BAG5 ISG15 JMJD1C ATP5IF1 CHMP5 PRKAR1A STMN1 PDK4 RPL38 FAM177A1 U2SURP GTF2I PLEC NAP1L4 UPF2 SLIRP WASHC3 IFI6 SPCS3 HEBP2 VDAC1 UBE2M ACTB HEG1 NCKAP1 CFL1 UPP1 SVIL DIAPH2 ITGA1 CGGBP1 DPM3 ACTR6 AP2M1 SOX4 PSMA1 AP1S2 PDCD4 BRD9 FEZ2 PITPNB MCL1 RAMP3 GNAQ DDX18 CHD1 CTNNA1 SHC1 ZNF148 YBX1 CAPN2 SHE YAP1 SYNCRIP RNF19A PTPN11 SYNE2 NES BRD8 DAZAP2 GTF2H5 ACTG1 NIPBL RAC1 SAFB XRCC5 SNF8 POLR3GL BNIP2 STAT3 PAFAH1B2 SRSF4 CEMIP2 CALM1 KPNB1 MBNL1 DAB2 PUM1 GMFG COX20 TMSB4X ANXA2 CRIP1 CD58 MAP7D3 SPTBN1 TMSB10 LATS2 TACC1 TUBA1A KCNN3 SPTAN1 COX16 UBE2N PA2G4 AIDA LSM14A C18orf32 ABHD17A NUCLEOLIN KHDRBS1 FSCN1 SAT1 NHERF2 SYNPO IST1 HSPG2 SLC38A2 KLF9 HIPK3 NDUFA12
Column: Table_2.xlsx-Endothelial_cell-p_val; Table_2.xlsx-Endothelial_cell-entrezID

Paper: PMC9271696 (part 1 of 2)
